Paper: PMC10617167
Gene lists read by software from the paper's tables and supplementary files (Rummagene). Names were converted to human gene symbols, whatever the organism studied; row order is not kept.

Column: 12967_2023_Article_4650.nxml--Cytokines
Caption: their forward scatter (FSC) and side scatter (SSC) profiles, allowing for the distinction of **1**  The concentrations of 13 key targets essential for immune response in 2D-4-culture and 3D-4-cultureIL-4IL-2IL-1βTNF-αIL-17AIL-10IFN-γIL-12p70TGF-β1IP-10MCP-1IL-6IL-8
Genes (7): CCL2 CXCL10 IL10 IL17A IL2 IL4 IL6
